Paper: PMC10894670
Source: Rummagene, which extracts columns of genes from supplementary tables. Genes are given as human symbols even where the study used another organism, and not in the table's order.

Column: ajpheart.00101.2023.nxml-Table_1-Mediator
Genes (7): CD4, ICAM1, IL6, MRC1, PTPRC, CD68, CD8A
